Paper: PMC13680878
Gene lists read by software from the paper's tables and supplementary files (Rummagene). Names were converted to human gene symbols, whatever the organism studied; row order is not kept.

Column: v1.xml-Table_1-Gene
Genes (8): ICAM1, IL6, CCL2, MSR1, FCGR3B, CD86, IL10, CXCL2
